Paper: PMC7437463
Gene lists read by software from the paper's tables and supplementary files (Rummagene). Names were converted to human gene symbols, whatever the organism studied; row order is not kept.

Column: pone.0237699.s001.docx-0-Gene_name
Caption: TG compared with the CG (Fig 2A). All of the DGEs are listed in **S1 Table**  Differentially expressed known and novel mRNAs.(DOCX)  Click here for additional data file
Genes (43): GPR20, EPHA2, RHOU, CHGA, AQP7, PXDNL, COL4A5, FBLN2, MACC1, CFTR, HSPB7, RPAIN, H2AC19, XYLB, CHRDL1, FBN3, KCNJ15, KLB, TC2N, KLF2, PDLIM3, BAIAP2, TMEM100, MYOM1, FOXO6, CADM3, HSD17B2, HTRA3, EREG, LAPTM4B, SLC35B4, LAMA2, OSGIN1, ACADSB, EGR1, NDNF, EPHA4, ADAMTS1, NR4A3, PMP22, ARSJ, CCN4, NLGN3
